Source: Rummagene, which extracts columns of genes from supplementary tables. Genes are given as human symbols even where the study used another organism, and not in the table's order.

Genes (10): PTGIS, CNFN, CCDC9, STC1, IL10RB, RTN3, IER2, ZBTB20, FOS, WFDC2
Column: 1471-2164-14-171.pdf-5-TTN-like

Paper: PMC3623868
